Paper: PMC6336407 (part 1 of 2)
Gene lists read by software from the paper's tables and supplementary files (Rummagene). Names were converted to human gene symbols, whatever the organism studied; row order is not kept.

Column: elife-43036-supp3.xlsx-Native_IP-MS-Unnamed_19
Caption: verifying that IRE1 associates with both the SRP and the ribosome (Figure 5F and **Supplementary file 3**)  IRE1 native IP-MS and PAR-CLIP-MS enriched peptides
Genes (2124): AAAS AAMP AARS1 AATF ABCB1 ABCD3 ABCE1 ABCF1 ABCF2 ABI1 ABI2 ABLIM1 ABR ABT1 ACAD11 ACADM ACADVL ACAT1 ACAT2 ACIN1 ACLY ACO2 ACOT7 ACOT9 ACP1 ACSL3 ACTA2 ACTB ACTBL2 ACTL6A ACTN1 ACTN2 ACTN4 ACTR10 ACTR1A ACTR1B ACTR2 ACTR3 ACVR1B ADAMTS1 ADAR ADD1 ADD2 ADD3 ADH5 ADNP ADRM1 ADSL ADSS2 AFAP1 AFDN AFF4 AFG2B AFG3L2 AGAP1 AGAP3 AGL AGO2 AGPS AHCY AHNAK AHSA1 AIDA AIFM1 AIMP1 AIMP2 AIP AK2 AKAP12 AKAP8L AKR1A1 ALDH16A1 ALDH18A1 ALDH2 ALDH7A1 ALDH9A1 ALDOA ALYREF AMOTL1 ANAPC16 ANK3 ANKRD13A ANKRD17 ANKRD26 ANKRD27 ANKRD30B ANKZF1 ANP32A ANP32B ANP32E ANXA1 ANXA11 ANXA5 ANXA6 AP1B1 AP2A1 AP2A2 AP2B1 AP2M1 AP3B1 AP3D1 AP3M1 AP3S1 APEH APEX1 API5 APRT ARCN1 ARG1 ARGLU1 ARHGAP11A ARHGAP21 ARHGAP22 ARHGDIA ARHGEF11 ARHGEF17 ARHGEF2 ARHGEF40 ARL15 ARL6IP4 ARPC1A ARPC1B ARPC2 ARPC3 ARPC5 ARPC5L ARRDC1 ASCC2 ASCC3 ASH2L ASNS ATAD3A ATAD3B ATIC ATP11C ATP13A3 ATP1A1 ATP1B1 ATP1B3 ATP2A2 ATP2B1 ATP2C1 ATP5F1A ATP5F1B ATP5F1C ATP5IF1 ATP5ME ATP5MG ATP5MK ATP5PD ATP5PF ATP5PO ATP6V0A1 ATP6V0A2 ATP6V0D1 ATP6V1A ATP6V1B2 ATP6V1C1 ATP6V1E1 ATP7B ATR ATXN10 ATXN2 ATXN2L AZGP1 B2M B3GALT6 BABAM2 BAG2 BAG3 BAIAP2 BAIAP2L1 BANF1 BASP1 BAZ1A BBX BCAP31 BCAS2 BCLAF1 BCS1L BLM BLMH BLVRB BMPR2 BMS1 BRIX1 BRK1 BSG BTF3 BUB3 BYSL BZW2 C12orf43 C12orf57 C17orf75 C18orf21 C19orf53 C1QB C1QBP C1orf35 C8orf33 CA6 CACNA2D1 CACYBP CAD CALCOCO2 CALD1 CALML3 CALML5 CALR CAMK2B CAMK2D CAMK2G CAND1 CANX CAP1 CAPN1 CAPRIN1 CAPZA1 CAPZA2 CAPZB CARD10 CARM1 CASK CASP14 CAT CAVIN1 CBR1 CC2D1A CCAR1 CCAR2 CCDC124 CCDC137 CCDC138 CCDC47 CCDC50 CCDC8 CCDC86 CCN1 CCNB1 CCNY CCNYL1 CCT2 CCT3 CCT4 CCT5 CCT6A CCT6B CCT7 CCT8 CD2AP CD2BP2 CD320 CD59 CDC20 CDC27 CDC37 CDC42 CDC42BPA CDC42BPB CDC42EP1 CDC5L CDC73 CDH2 CDK1 CDK16 CDK5 CDK6 CDK9 CDKAL1 CDSN CDV3 CEBPZ CENPV CEP170 CEP55 CEP89 CERK CFL1 CFL2 CGN CHERP CHLSN CHMP1A CHMP2B CHMP4B CHORDC1 CIAO1 CIAO2B CIBAR1 CIT CKAP2 CKAP4 CKAP5 CKB CLASP1 CLASP2 CLIC1 CLIC4 CLINT1 CLNS1A CLTA CLTB CLTC CLU CMAS CMPK1 CMSS1 CNBP CNN3 CNNM3 CNOT1 CNOT10 CNOT12 CNOT2 CNOT3 CNOT9 CNP CNTN1 COA3 COBL COG1 COG2 COIL COPA COPB1 COPB2 COPE COPG1 COPS2 COPS3 COPS4 COPS5 COPS6 COPS8 COPZ1 COQ8B CORO1B CORO1C CORO2A CORO2B COX4I1 COX5A COX5B COX6B1 CPD CPSF1 CPSF2 CPSF3 CPSF6 CPSF7 CRACD CRKL CROCC CS CSDE1 CSE1L CSK CSNK1A1 CSNK1D CSNK1E CSNK1G1 CSNK1G2 CSNK1G3 CSNK2A1 CSNK2A2 CSNK2B CSRP2 CST1 CST4 CSTB CSTF1 CSTF3 CTBP2 CTNNA1 CTNNA2 CTNNB1 CTNNBL1 CTNND1 CTPS1 CTSD CTTN CUL2 CUL3 CUL7 CUX1 CYB5R3 CYCS CYFIP1 CYFIP2 CYLD DAAM1 DAPK1 DAPK3 DAZAP1 DBI DBN1 DBNL DBT DCAF7 DCD DCTN1 DCTN2 DCTN3 DCTN4 DCTN5 DCTPP1 DDB1 DDOST DDR2 DDX1 DDX10 DDX17 DDX18 DDX20 DDX21 DDX23 DDX24 DDX27 DDX28 DDX31 DDX39A DDX41 DDX42 DDX46 DDX47 DDX49 DDX5 DDX50 DDX51 DDX52 DDX54 DDX55 DDX56 DDX6 DECR2 DEK DENND2B DENR DGKE DHRS7B DHX15 DHX16 DHX29 DHX30 DHX33 DHX36 DHX37 DHX9 DIABLO DIAPH1 DICER1 DIMT1 DIP2C DIS3 DIXDC1 DKC1 DLAT DLD DLG5 DLST DMBT1 DNAAF5 DNAH17 DNAJA1 DNAJA2 DNAJA3 DNAJB1 DNAJB11 DNAJB9 DNAJC10 DNAJC21 DNAJC7 DNAJC9 DNM1L DNMT1 DOCK11 DOCK6 DOCK7 DPM1 DPYSL2 DPYSL3 DRAP1 DRG1 DSC1 DSC3 DSG1 DSG2 DSP DST DSTN DUS3L DUSP11 DUT DYNC1H1 DYNC1I2 DYNC1LI1 DYNC1LI2 EBNA1BP2 ECH1 ECHS1 ECI2 EDC3 EDC4 EDF1 EDIL3 EEF1A2 EEF1B2 EEF1D EEF1E1 EEF1G EEF2 EEPD1 EFHD1 EFHD2 EFR3A EFR3B EFTUD2 EHD1 EHD4 EIF2A EIF2AK2 EIF2B1 EIF2B3 EIF2B4 EIF2S1 EIF2S2 EIF3A EIF3B EIF3D EIF3E EIF3F EIF3G EIF3H EIF3I EIF3K EIF3M EIF4A1 EIF4A3 EIF4B EIF4E EIF4E2 EIF4ENIF1 EIF4G1 EIF4G2 EIF4G3 EIF4H EIF5 EIF5B EIF6 ELAC2 ELAVL1 ELAVL2 ELOA ELOB ELOC ELP1 ELP3 EMC1 EMD ENO1 ENO2 ENY2 EPB41 EPB41L3 EPB41L5 EPHA2 EPHA7 EPN1 EPPK1 EPRS1 EPS8 ERBIN ERC1 ERCC3 ERH ERI1 ERLIN1 ERLIN2 ERN1 ERP29 ESD ESF1 ESPL1 ESYT1 ESYT2 ETF1 ETFA ETFB EWSR1 EXOC1 EXOC2 EXOC3 EXOC4 EXOC5 EXOC6 EXOC7 EXOC8 EXOSC10 EXOSC2 EXOSC3 EXOSC4 EXOSC5 EXOSC6 EXOSC7 EXOSC9 EZR FABP5 FAF2 FAM120A FAM120B FAM120C FAM91A1 FAR1 FAR2 FARP1 FARP2 FARSA FARSB FASN FAU FBL FBLL1 FBXO11 FBXO17 FBXO46 FEN1 FERMT2 FGD4 FH FHL1 FHOD1 FIP1L1 FIS1 FKBP3 FKBP4 FLII FLNA FLNB FLOT1 FLOT2 FMNL2 FMNL3 FRS2 FSCN1 FTSJ1 FTSJ3 FUBP1 FUBP3 FUS FXR1 FXR2 FYN G3BP1 G3BP2 G6PD GAB1 GANAB GAPDH GAR1 GART GAS2L3 GATD3 GBF1 GCN1 GDI2 GEMIN4 GEMIN5 GET3 GFPT1 GGCT GIGYF2 GIPC1 GIT1 GJA1 GKAP1 GLA GLB1 GLE1 GLIPR2 GLMN GLO1 GLYR1 GMPS GNA11 GNA13 GNAI1 GNAI2 GNAI3 GNAO1 GNAQ GNAS GNAZ GNB1 GNB2 GNB4 GNG10 GNG12 GNG5 GNL1 GNL2 GNL3 GNL3L GOLGA7 GOT1 GOT2 GPATCH4 GPC4 GPI GPRC5C GPS1 GPSM1 GPX1 GRAMD1A GRB2 GRK6 GRN GRSF1 GRWD1 GSDMA GSTO1 GSTP1 GTF2F1 GTF2F2 GTF2H1 GTF2I GTF3C1 GTF3C2 GTF3C3 GTF3C4 GTF3C5 GTPBP1 GTPBP4 GTSE1 H1-0 H1-10 H1-2 H1-3 H1-4 H2AC21 H2BC26 H3-3A H3-7 H3C1 H4C1 HACD3 HADH HADHA HADHB HAT1 HAUS5 HBA1 HBS1L HCFC1 HDDC2 HDGF HDLBP HEATR3 HELZ HERC2 HERC5 HGS HIGD1A HINT1 HIP1R HJURP HK1 HLA-A HMGB2 HMGB3 HMGCS1 HMMR HNRNPA0 HNRNPA2B1 HNRNPA3 HNRNPAB HNRNPD HNRNPDL HNRNPF HNRNPH1 HNRNPH2 HNRNPH3 HNRNPL HNRNPLL HNRNPM HNRNPR HNRNPU HNRNPUL1 HOMER1 HOMER2 HOXA5 HOXB6 HP1BP3 HPRT1 HS2ST1 HS6ST2 HSD17B10 HSD17B12 HSD17B4 HSP90AA1 HSP90AB1 HSP90B1 HSPA13 HSPA1L HSPA4 HSPA4L HSPA5 HSPA6 HSPA8 HSPA9 HSPB1 HSPD1 HSPE1 HSPH1 HUWE1 HYCC1 HYOU1 IARS1 IDE IDH1 IDH2 IFNGR1 IGF2BP1 IGF2BP2 IGF2BP3 IGHMBP2 IK ILF2 ILF3 IMMT IMP3 IMPDH1 IMPDH2 INA INCENP INF2 IPO4 IPO5 IPO7 IQGAP1 IQGAP2 IRAK1 IRF2BPL IRS4 ISOC1 ISYNA1 ITCH ITM2B ITM2C ITPKA ITPKB ITPR1 ITPR2 ITPR3 ITPRID2 JAK1 JCHAIN JMY JPH1 JPT1 JUP KANK2 KARS1 KCTD10 KCTD12 KCTD15 KDM1A KHDRBS1 KHSRP KIAA1614 KIAA1671 KIDINS220 KIF11 KIF14 KIF1A KIF20B KIF23 KIF2A KIF2C KIF5B KIFC1 KLC2 KLHL7 KLK7 KMT2A KNOP1 KPLCE KPNA2 KPNA3 KPNB1 KPRP KRI1 KRR1 KRT18 KTN1 L3MBTL3 LACRT LACTB LACTB2 LAMTOR1 LAMTOR2 LAMTOR3 LAMTOR4 LANCL1 LAP3 LARP1 LARP4 LARP4B LARS1 LAS1L LASP1 LBR LCP1 LDHA LDHB LEMD2 LEMD3 LENG8 LETM1 LGALS3BP LGALS7 LGALS8 LIG3 LIMA1 LIN28B LIN7C LLGL1 LLGL2 LMNA LMNB1 LMNB2 LMTK2 LONP1 LRCH1 LRCH2 LRCH3 LRP10 LRP12 LRPPRC LRRC1 LRRC40 LRRC41 LRRC47 LRRC59 LRRFIP2 LRWD1 LSM1 LSM12 LSM14A LSM2 LSM3 LSM4 LSR LTA4H LTF LTV1 LUC7L LUC7L2 LUC7L3 LUZP1 LYAR LYN LYPLA1 LYZ LZTS2 MACF1 MACO1 MACROH2A1 MAD2L1 MAK16 MAP1B MAP1S MAP2 MAP4 MAP4K4 MAP7 MAP7D1 MAP7D2 MAP7D3 MAPRE1 MARCKS MARCKSL1 MARK2 MARK3 MAT2A MAT2B MATR3 MBD3 MCAT MCCC2 MCM2 MCM3 MCM4 MCM5 MCM6 MCM7 MCMBP MCTS1 MDC1 MDH1 MDH2 MDN1 ME2 MEA1 MED1 MED24 MED4 MET METTL13 MFGE8 MIB1 MID1 MIF MIOS MKI67 MKLN1 MLF2 MMUT MOB4 MON2 MORC2 MOV10 MOXD1 MPDZ MPI MPP7 MPRIP MPST MRE11 MRM3 MRPL11 MRPL13 MRPL14 MRPL15 MRPL17 MRPL20 MRPL21 MRPL23 MRPL38 MRPL39 MRPL4 MRPL41 MRPL43 MRPL44 MRPL46 MRPL47 MRPL50 MRPS12 MRPS14 MRPS16 MRPS18B MRPS2 MRPS22 MRPS23 MRPS27 MRPS28 MRPS31 MRPS34 MRPS35 MRPS7 MRTO4 MSH2 MSH6 MSI1 MSN MT-CO2 MTDH MTHFD1 MTHFD1L MTMR1 MTPAP MTPN MTREX MUC5B MYBBP1A MYCBP MYEF2 MYG1 MYH10 MYH14 MYH9 MYL6 MYL6B MYLK MYO18A MYO1B MYO1C MYO1D MYO1E MYO5A MYO5B MYO5C MYO6 NAA15 NACA NAF1 NAP1L1 NAPA NARS1 NASP NAT10 NBR1 NCAPD2 NCAPD3 NCAPG NCAPG2 NCAPH NCBP1 NCCRP1 NCDN NCKAP1 NCLN NCOA4 NDFIP1 NDFIP2 NDUFA2 NDUFA9 NDUFB9 NDUFS1 NDUFS3 NDUFS6 NEDD4 NEDD4L NEFL NEK9 NEURL4 NEXN NF2 NFKBIL1 NFXL1 NGDN NHP2 NIFK NIP7 NIPSNAP1 NIPSNAP2 NISCH NKAP NKRF NME4 NMNAT1 NMT1 NOB1 NOC2L NOC3L NOC4L NOL10 NOL11 NOL6 NOL7 NOL8 NOL9 NOLC1 NOM1 NONO NOP10 NOP14 NOP16 NOP2 NOP53 NOP56 NOP58 NOTCH1 NOTCH2 NPEPPS NPLOC4 NPM1 NPM3 NR3C1 NSA2 NSD2 NSF NSFL1C NSUN2 NTMT1 NUCLEOLIN NUDC NUDT19 NUDT21 NUDT5 NUFIP1 NUFIP2 NUMA1 NUP133 NUP155 NUP188 NUP205 NUP210 NUP35 NUP42 NUP43 NUP62 NUP88 NUP93 NUS1 NUSAP1 NUTF2 NVL NXF1 OAT OBSL1 OCIAD2 OFD1 OGA OGT OLA1 ORC3 ORC5 OSBPL8 OTUB1 OTUD4 P4HA1 P4HB PA2G4 PABPC4 PABPN1 PACSIN2 PACSIN3 PAF1 PAFAH1B2 PAFAH1B3 PAICS PAK1IP1 PAK4 PALLD PALM PALM2AKAP2 PALS1 PARD3 PARK7 PARP1 PAWR PBDC1 PBRM1 PCBP1 PCBP2 PCDH7 PCID2 PCM1 PCMT1 PCNA PCNT PDAP1 PDCD10 PDCD11 PDCD2 PDCD2L PDCD5 PDCD6 PDCD6IP PDE12 PDHA1 PDHB PDIA3 PDIA4 PDIA6 PDLIM1 PDLIM5 PDLIM7 PDS5A PDS5B PEAK1 PEBP1 PEG10 PELP1 PEPD PES1 PFAS PFDN1 PFDN2 PFKL PFKM PFKP PFN1 PFN2 PGAM5 PGD PGK1 PGLS PGRMC1 PGRMC2 PHB1 PHB2 PHF3 PHF5A PHF6 PHF8 PHGDH PHLDB2 PI4K2A PI4KA PIBF1 PIGR PIK3R1 PIK3R2 PIK3R3 PIN1 PIP PIP4K2A PIP4K2B PIP4K2C PIP4P1 PIP5K1A PKM PKN1 PKN2 PKP1 PKP2 PKP4 PLCB4 PLCD3 PLD1 PLD3 PLEC PLEKHA7 PLEKHG3 PLEKHG4 PLK1 PLOD1 PLS1 PLS3 PMPCA PNN PNO1 PNP PNPT1 POF1B POLD1 POLD2 POLDIP3 POLR1A POLR1B POLR1C POLR1D POLR1E POLR1F POLR1G POLR2A POLR2B POLR2C POLR2E POLRMT POP1 POP7 POTEJ PPA1 PPAT PPFIA1 PPFIBP1 PPIA PPIB PPIF PPIH PPM1G PPP1CA PPP1CB PPP1CC PPP1R10 PPP1R12A PPP1R12B PPP1R12C PPP1R18 PPP1R9A PPP1R9B PPP2R1A PPP2R1B PPP2R2A PPP2R5C PPP2R5D PPP2R5E PPP4C PPP5C PPP6C PQBP1 PRC1 PRDX1 PRDX2 PRDX3 PRDX4 PRDX6 PRIM2 PRKAR1A PRKAR2A PRKAR2B PRKCH PRKCSH PRKDC PRKRA PRMT1 PRMT5 PRP4K PRPF19 PRPF3 PRPF31 PRPF4 PRPF40A PRPF6 PRPF8 PRPSAP2 PRR11 PRR4 PRRC2A PRRC2B PRRC2C PSAT1 PSMA1 PSMA2 PSMA3 PSMA4 PSMA5 PSMA6 PSMB1 PSMB2 PSMB3 PSMB4 PSMB5 PSMB6 PSMB7 PSMC1 PSMC2 PSMC3 PSMC4 PSMC5 PSMC6 PSMD1 PSMD10 PSMD11 PSMD12 PSMD13 PSMD14 PSMD2 PSMD3 PSMD4 PSMD6 PSMD7 PSMD8 PSME3 PSMG1 PSPC1 PSRC1 PTBP1 PTCD3 PTDSS1 PTGES3 PTMA PTPN11 PTPN13 PTPRF PTPRG PTRH2 PUF60 PUM1 PUM3 PURA PURB PWP1 PWP2 PYGB QKI RAB10 RAB11FIP1 RAB13 RAB18 RAB21 RAB35 RAB7A RAB8A RAC1 RACGAP1 RACK1 RAD50 RAE1 RAI14 RALA RALY RAN RANBP1 RANBP2 RANBP9 RANGAP1 RAP1A RAP1B RAP2A RAP2B RAP2C RARS1 RASA3 RASAL2 RAVER1 RBBP4 RBCK1 RBM10 RBM12 RBM14 RBM15 RBM17 RBM19 RBM25 RBM27 RBM28 RBM3 RBM34 RBM39 RBM42 RBM45 RBM5 RBM6 RBX1 RCC1 RCC2 RCL1 RCN1 RCN2 RCOR1 RDX RECQL REPS1 REXO4 RFC1 RFC2 RFC3 RFC4 RFC5 RFLNA RFLNB RFTN1 RGS19 RHOB RIF1 RIOX1 RIOX2 RMP64 RNASEH2C RNF11 RNF114 RNF149 RNF2 RNF31 RNH1 RNMT RNPC3 RNPS1 RO60 RP2 RP9 RPA1 RPA2 RPA3 RPAP3 RPL10A RPL11 RPL12 RPL13 RPL13A RPL14 RPL15 RPL17 RPL18 RPL18A RPL19 RPL21 RPL22 RPL23 RPL23A RPL24 RPL26 RPL26L1 RPL27 RPL27A RPL28 RPL29 RPL3 RPL30 RPL31 RPL32 RPL34 RPL35 RPL35A RPL36 RPL36A RPL36AL RPL37 RPL37A RPL38 RPL3L RPL4 RPL5 RPL6 RPL7 RPL7A RPL8 RPL9 RPLP1 RPLP2 RPN1 RPN2 RPP14 RPP25L RPP40 RPRD1B RPS10 RPS11 RPS12 RPS13 RPS14 RPS15 RPS15A RPS16 RPS18 RPS19 RPS19BP1 RPS2 RPS20 RPS21 RPS23 RPS24 RPS25 RPS27 RPS27A RPS27L RPS28 RPS29 RPS3 RPS3A RPS4X RPS5 RPS6 RPS7 RPS8 RPS9 RPUSD3 RRBP1 RRM1 RRP1 RRP12 RRP15 RRP1B RRP7A RRP8 RRP9 RRS1 RSBN1 RSBN1L RSL1D1 RSPRY1 RSRC2 RTCB RTRAF RUVBL1 RUVBL2 S100A10 S100A11 S100A8 S100A9 SACK1D SACS SAE1 SAMD1 SAMD4B SAR1A SARNP SART1 SART3 SBDS SBF1 SBSN SCAF11 SCAF8 SCAMP3 SCAPER SCFD1 SCIN SCP2 SCRIB SDCBP SDF2L1 SDHA SDHB SEC13 SEC16A SEC22B SEC23B SEC23IP SEC24C SEC31A SEC61B SEC61G SEC63 SEH1L SENP3 SERBP1 SERPINB12 SERPINH1 SET SETX SF1 SF3A1 SF3A3 SF3B1 SF3B2 SF3B3 SF3B5 SF3B6 SFN SFPQ SFXN1 SFXN2 SFXN4 SGPL1 SGTA SH3BGRL3 SH3BP4 SH3GL1 SH3GLB1 SHKBP1 SHMT2 SIPA1 SIPA1L1 SIPA1L3 SKIC2 SKIC3 SKP1 SLC12A2 SLC1A5 SLC25A1 SLC25A11 SLC25A12 SLC25A13 SLC25A3 SLC25A4 SLC25A5 SLC25A6 SLC2A1 SLC30A7 SLC39A7 SLC3A2 SLC4A7 SLC7A1 SLIRP SLIT2 SLPI SLTM SLX9 SMARCA5 SMARCAD1 SMARCB1 SMARCC1 SMARCC2 SMC1A SMC2 SMC3 SMC4 SMCHD1 SMNDC1 SMPD4 SMPDL3B SMR3B SMU1 SNAP23 SND1 SNRNP200 SNRNP70 SNRPA1 SNRPB2 SNRPC SNRPD1 SNRPD2 SNRPD3 SNRPE SNRPF SNRPG SNTB2 SNU13 SNW1 SNX1 SNX2 SNX27 SNX3 SNX5 SNX6 SNX9 SON SPART SPATA2 SPATS2 SPATS2L SPECC1 SPECC1L SPEN SPINT2 SPOP SPOUT1 SPRY2 SPTAN1 SPTB SPTBN1 SPTBN2 SPTLC1 SQSTM1 SRBD1 SRC SRGAP1 SRGAP2 SRM SRP14 SRP54 SRP68 SRP72 SRP9 SRPK1 SRPK2 SRPRA SRPRB SRRM1 SRRM2 SRRT SRSF1 SRSF2 SRSF3 SRSF4 SRSF5 SRSF6 SRSF7 SRSF8 SRSF9 SSB SSBP1 SSH1 SSH2 SSR4 SSRP1 SSX2IP STAM2 STAT1 STAU1 STAU2 STIP1 STK26 STMN1 STMN2 STOML2 STRAP STRBP STRN3 STT3A STUB1 STX10 STX12 STX7 STXBP3 STXBP4 SUB1 SUCLA2 SUCLG1 SUGP2 SUGT1 SUMO1 SUPT16H SUPT4H1 SUPT5H SUPT6H SUPV3L1 SURF4 SURF6 SVIL SYAP1 SYNE1 SYNE2 SYT11 TAB1 TADA2B TAF15 TAF9 TAGLN2 TALDO1 TAOK1 TAOK2 TARDBP TARS1 TBC1D10B TBC1D15 TBCA TBCB TBL2 TCERG1 TCOF1 TCP1 TDRD3 TECR TES TEX10 TFAM TFB2M TFCP2 TFRC TGM3 THOC1 THOC2 THOC3 THOC6 THRAP3 TIMM13 TIMM44 TIMM50 TIMM8B TJP1 TJP2 TKT TLN1 TMA16 TMED10 TMED4 TMEM131 TMEM161A TMEM201 TMEM263 TMEM33 TMEM59 TMOD1 TMOD2 TMOD3 TMPO TMT1A TMX1 TNFRSF10B TOE1 TOLLIP TOM1 TOM1L2 TOMM22 TOMM34 TOP1 TOP2A TOP2B TOP3B TOPBP1 TP53 TPBG TPD52L2 TPI1 TPM3 TPM4 TPP2 TPR TPRN TPT1 TRA2A TRAF2 TRAP1 TRIM13 TRIM21 TRIM25 TRIM28 TRIM32 TRIM41 TRIM56 TRIOBP TRIP12 TRIP13 TRIP4 TRIP6 TRMT10C TRMT112 TRMT1L TRMT2A TRMT6 TRMT61A TROAP TRRAP TSG101 TSLIG3A TSLIG3B TSPYL1 TSR1 TTC1 TTC3 TTC7B TTF2 TTLL13 TUBA1C TUBB TUBB2A TUBB6 TUBGCP2 TUBGCP4 TUFM TWF1 TWF2 TWNK TXLNA TXN TXNDC17 TXNDC5 TXNL1 TXNRD1 TYK2 U2AF1 U2AF2 U2SURP UACA UBA1 UBA2 UBAP2L UBE2M UBE2V2 UBL4A UBR4 UBR5 UCHL1 UCHL3 UCHL5 UFC1 UFD1 UFL1 UGCG UGDH UGP2 ULBP3 UMPS UNC45A UPF1 UPF3B UQCRC1 UQCRC2 URB1 URB2 URI1 USO1 USP10 USP14 USP36 USP39 USP5 USP6NL USP7 USP8 UTP15 UTP18 UTP20 UTP4 UTRN VAMP3 VAMP7 VANGL1 VAPB VARS1 VAT1 VCL VCP VDAC1 VDAC2 VDAC3 VIM VIRMA VPS26A VPS35 VPS45 VTA1 WARS1 WASHC4 WBP11 WDR1 WDR18 WDR20 WDR24 WDR3 WDR33 WDR36 WDR43 WDR48 WDR5 WDR59 WDR6 WDR77 WDR82 WRAP53 WRNIP1 WTAP WWP2 XPNPEP1 XPO1 XPO5 XPOT XRCC1 XRCC5 XRCC6 XRN2 YARS1 YBX1 YBX3 YES1 YME1L1 YTHDC2 YTHDF2 YWHAB YWHAE YWHAG YWHAH YWHAQ YWHAZ ZC3H13 ZC3H15 ZC3H4 ZC3H7A ZC3H7B ZC3HAV1 ZCCHC3 ZCCHC8 ZDHHC12 ZDHHC20 ZFR ZFTRAF1 ZNF106 ZNF326 ZNF346 ZNF512 ZNF512B ZNF598 ZNF622 ZNF638 ZNF768 ZRANB2 ZW10 ZYX

Column: elife-43036-supp3.xlsx-Native_IP-MS-Unnamed_36
Caption: verifying that IRE1 associates with both the SRP and the ribosome (Figure 5F and **Supplementary file 3**)  IRE1 native IP-MS and PAR-CLIP-MS enriched peptides
Genes (2125): AAAS AAMP AARS1 AATF ABCB1 ABCD3 ABCE1 ABCF1 ABCF2 ABI1 ABI2 ABLIM1 ABR ABT1 ACAD11 ACADM ACADVL ACAT1 ACAT2 ACIN1 ACLY ACO2 ACOT7 ACOT9 ACP1 ACSL3 ACTA2 ACTB ACTBL2 ACTL6A ACTN1 ACTN2 ACTN4 ACTR10 ACTR1A ACTR1B ACTR2 ACTR3 ACVR1B ADAMTS1 ADAR ADD1 ADD2 ADD3 ADH5 ADNP ADRM1 ADSL ADSS2 AFAP1 AFDN AFF4 AFG2B AFG3L2 AGAP1 AGAP3 AGL AGO2 AGPS AHCY AHNAK AHSA1 AIDA AIFM1 AIMP1 AIMP2 AIP AK2 AKAP12 AKAP8L AKR1A1 ALDH16A1 ALDH18A1 ALDH2 ALDH7A1 ALDH9A1 ALDOA ALYREF AMOTL1 ANAPC16 ANK3 ANKRD13A ANKRD17 ANKRD26 ANKRD27 ANKRD30B ANKZF1 ANP32A ANP32B ANP32E ANXA1 ANXA11 ANXA5 ANXA6 AP1B1 AP2A1 AP2A2 AP2B1 AP2M1 AP3B1 AP3D1 AP3M1 AP3S1 APEH APEX1 API5 APRT ARCN1 ARG1 ARGLU1 ARHGAP11A ARHGAP21 ARHGAP22 ARHGDIA ARHGEF11 ARHGEF17 ARHGEF2 ARHGEF40 ARL15 ARL6IP4 ARPC1A ARPC1B ARPC2 ARPC3 ARPC5 ARPC5L ARRDC1 ASCC2 ASCC3 ASH2L ASNS ATAD3A ATAD3B ATIC ATP11C ATP13A3 ATP1A1 ATP1B1 ATP1B3 ATP2A2 ATP2B1 ATP2C1 ATP5F1A ATP5F1B ATP5F1C ATP5IF1 ATP5ME ATP5MG ATP5MK ATP5PD ATP5PF ATP5PO ATP6V0A1 ATP6V0A2 ATP6V0D1 ATP6V1A ATP6V1B2 ATP6V1C1 ATP6V1E1 ATP7B ATR ATXN10 ATXN2 ATXN2L AZGP1 B2M B3GALT6 BABAM2 BAG2 BAG3 BAIAP2 BAIAP2L1 BANF1 BASP1 BAZ1A BBX BCAP31 BCAS2 BCLAF1 BCS1L BLM BLMH BLVRB BMPR2 BMS1 BRIX1 BRK1 BSG BTF3 BUB3 BYSL BZW2 C12orf43 C12orf57 C17orf75 C18orf21 C19orf53 C1QB C1QBP C1orf35 C8orf33 CA6 CACNA2D1 CACYBP CAD CALCOCO2 CALD1 CALML3 CALML5 CALR CAMK2B CAMK2D CAMK2G CAND1 CANX CAP1 CAPN1 CAPRIN1 CAPZA1 CAPZA2 CAPZB CARD10 CARM1 CASK CASP14 CAT CAVIN1 CBR1 CC2D1A CCAR1 CCAR2 CCDC124 CCDC137 CCDC138 CCDC47 CCDC50 CCDC8 CCDC86 CCN1 CCNB1 CCNY CCNYL1 CCT2 CCT3 CCT4 CCT5 CCT6A CCT6B CCT7 CCT8 CD2AP CD2BP2 CD320 CD59 CDC20 CDC27 CDC37 CDC42 CDC42BPA CDC42BPB CDC42EP1 CDC5L CDC73 CDH2 CDK1 CDK16 CDK5 CDK6 CDK9 CDKAL1 CDSN CDV3 CEBPZ CENPV CEP170 CEP55 CEP89 CERK CFL1 CFL2 CGN CHERP CHLSN CHMP1A CHMP2B CHMP4B CHORDC1 CIAO1 CIAO2B CIBAR1 CIT CKAP2 CKAP4 CKAP5 CKB CLASP1 CLASP2 CLIC1 CLIC4 CLINT1 CLNS1A CLTA CLTB CLTC CLU CMAS CMPK1 CMSS1 CNBP CNN3 CNNM3 CNOT1 CNOT10 CNOT12 CNOT2 CNOT3 CNOT9 CNP CNTN1 COA3 COBL COG1 COG2 COIL COPA COPB1 COPB2 COPE COPG1 COPS2 COPS3 COPS4 COPS5 COPS6 COPS8 COPZ1 COQ8B CORO1B CORO1C CORO2A CORO2B COX4I1 COX5A COX5B COX6B1 CPD CPSF1 CPSF2 CPSF3 CPSF6 CPSF7 CRACD CRKL CROCC CS CSDE1 CSE1L CSK CSNK1A1 CSNK1D CSNK1E CSNK1G1 CSNK1G2 CSNK1G3 CSNK2A1 CSNK2A2 CSNK2B CSRP2 CST1 CST4 CSTB CSTF1 CSTF3 CTBP2 CTNNA1 CTNNA2 CTNNB1 CTNNBL1 CTNND1 CTPS1 CTSD CTTN CUL2 CUL3 CUL7 CUX1 CYB5R3 CYCS CYFIP1 CYFIP2 CYLD DAAM1 DAPK1 DAPK3 DAZAP1 DBI DBN1 DBNL DBT DCAF7 DCD DCTN1 DCTN2 DCTN3 DCTN4 DCTN5 DCTPP1 DDB1 DDOST DDR2 DDX1 DDX10 DDX17 DDX18 DDX20 DDX21 DDX23 DDX24 DDX27 DDX28 DDX31 DDX39A DDX41 DDX42 DDX46 DDX47 DDX49 DDX5 DDX50 DDX51 DDX52 DDX54 DDX55 DDX56 DDX6 DECR2 DEK DENND2B DENR DGKE DHRS7B DHX15 DHX16 DHX29 DHX30 DHX33 DHX36 DHX37 DHX9 DIABLO DIAPH1 DICER1 DIMT1 DIP2C DIS3 DIXDC1 DKC1 DLAT DLD DLG5 DLST DMBT1 DNAAF5 DNAH17 DNAJA1 DNAJA2 DNAJA3 DNAJB1 DNAJB11 DNAJB9 DNAJC10 DNAJC21 DNAJC7 DNAJC9 DNM1L DNMT1 DOCK11 DOCK6 DOCK7 DPM1 DPYSL2 DPYSL3 DRAP1 DRG1 DSC1 DSC3 DSG1 DSG2 DSP DST DSTN DUS3L DUSP11 DUT DYNC1H1 DYNC1I2 DYNC1LI1 DYNC1LI2 EBNA1BP2 ECH1 ECHS1 ECI2 EDC3 EDC4 EDF1 EDIL3 EEF1A2 EEF1B2 EEF1D EEF1E1 EEF1G EEF2 EEPD1 EFHD1 EFHD2 EFR3A EFR3B EFTUD2 EHD1 EHD4 EIF2A EIF2AK2 EIF2B1 EIF2B3 EIF2B4 EIF2S1 EIF2S2 EIF3A EIF3B EIF3D EIF3E EIF3F EIF3G EIF3H EIF3I EIF3K EIF3M EIF4A1 EIF4A3 EIF4B EIF4E EIF4E2 EIF4ENIF1 EIF4G1 EIF4G2 EIF4G3 EIF4H EIF5 EIF5B EIF6 ELAC2 ELAVL1 ELAVL2 ELOA ELOB ELOC ELP1 ELP3 EMC1 EMD ENO1 ENO2 ENY2 EPB41 EPB41L3 EPB41L5 EPHA2 EPHA7 EPN1 EPPK1 EPRS1 EPS8 ERBIN ERC1 ERCC3 ERH ERI1 ERLIN1 ERLIN2 ERN1 ERP29 ESD ESF1 ESPL1 ESYT1 ESYT2 ETF1 ETFA ETFB EWSR1 EXOC1 EXOC2 EXOC3 EXOC4 EXOC5 EXOC6 EXOC7 EXOC8 EXOSC10 EXOSC2 EXOSC3 EXOSC4 EXOSC5 EXOSC6 EXOSC7 EXOSC9 EZR FABP5 FAF2 FAM120A FAM120B FAM120C FAM91A1 FAR1 FAR2 FARP1 FARP2 FARSA FARSB FASN FAU FBL FBLL1 FBXO11 FBXO17 FBXO46 FEN1 FERMT2 FGD4 FH FHL1 FHOD1 FIP1L1 FIS1 FKBP3 FKBP4 FLII FLNA FLNB FLOT1 FLOT2 FMNL2 FMNL3 FRS2 FSCN1 FTSJ1 FTSJ3 FUBP1 FUBP3 FUS FXR1 FXR2 FYN G3BP1 G3BP2 G6PD GAB1 GANAB GAPDH GAR1 GART GAS2L3 GATD3 GBF1 GCN1 GDI2 GEMIN4 GEMIN5 GET3 GFPT1 GGCT GIGYF2 GIPC1 GIT1 GJA1 GKAP1 GLA GLB1 GLE1 GLIPR2 GLMN GLO1 GLYR1 GMPS GNA11 GNA13 GNAI1 GNAI2 GNAI3 GNAO1 GNAQ GNAS GNAZ GNB1 GNB2 GNB4 GNG10 GNG12 GNG5 GNL1 GNL2 GNL3 GNL3L GOLGA7 GOT1 GOT2 GPATCH4 GPC4 GPI GPRC5C GPS1 GPSM1 GPX1 GRAMD1A GRB2 GRK6 GRN GRSF1 GRWD1 GSDMA GSTO1 GSTP1 GTF2F1 GTF2F2 GTF2H1 GTF2I GTF3C1 GTF3C2 GTF3C3 GTF3C4 GTF3C5 GTPBP1 GTPBP4 GTSE1 H1-0 H1-10 H1-2 H1-3 H1-4 H2AC21 H2BC26 H3-3A H3-7 H3C1 H4C1 HACD3 HADH HADHA HADHB HAT1 HAUS5 HBA1 HBS1L HCFC1 HDDC2 HDGF HDLBP HEATR3 HELZ HERC2 HERC5 HGS HIGD1A HINT1 HIP1R HJURP HK1 HLA-A HMGB2 HMGB3 HMGCS1 HMMR HNRNPA0 HNRNPA2B1 HNRNPA3 HNRNPAB HNRNPD HNRNPDL HNRNPF HNRNPH1 HNRNPH2 HNRNPH3 HNRNPL HNRNPLL HNRNPM HNRNPR HNRNPU HNRNPUL1 HOMER1 HOMER2 HOXA5 HOXB6 HP1BP3 HPRT1 HS2ST1 HS6ST2 HSD17B10 HSD17B12 HSD17B4 HSP90AA1 HSP90AB1 HSP90B1 HSPA13 HSPA1L HSPA4 HSPA4L HSPA5 HSPA6 HSPA8 HSPA9 HSPB1 HSPD1 HSPE1 HSPH1 HUWE1 HYCC1 HYOU1 IARS1 IDE IDH1 IDH2 IFNGR1 IGF2BP1 IGF2BP2 IGF2BP3 IGHMBP2 IK ILF2 ILF3 IMMT IMP3 IMPDH1 IMPDH2 INA INCENP INF2 IPO4 IPO5 IPO7 IQGAP1 IQGAP2 IRAK1 IRF2BPL IRS4 ISOC1 ISYNA1 ITCH ITM2B ITM2C ITPKA ITPKB ITPR1 ITPR2 ITPR3 ITPRID2 JAK1 JCHAIN JMY JPH1 JPT1 JUP KANK2 KARS1 KCTD10 KCTD12 KCTD15 KDM1A KHDRBS1 KHSRP KIAA1614 KIAA1671 KIDINS220 KIF11 KIF14 KIF1A KIF20B KIF23 KIF2A KIF2C KIF5B KIFC1 KLC2 KLHL7 KLK7 KMT2A KNOP1 KPLCE KPNA2 KPNA3 KPNB1 KPRP KRI1 KRR1 KRT18 KTN1 L3MBTL3 LACRT LACTB LACTB2 LAMTOR1 LAMTOR2 LAMTOR3 LAMTOR4 LANCL1 LAP3 LARP1 LARP4 LARP4B LARS1 LAS1L LASP1 LBR LCP1 LDHA LDHB LEMD2 LEMD3 LENG8 LETM1 LGALS3BP LGALS7 LGALS8 LIG3 LIMA1 LIN28B LIN7C LLGL1 LLGL2 LMNA LMNB1 LMNB2 LMTK2 LONP1 LRCH1 LRCH2 LRCH3 LRP10 LRP12 LRPPRC LRRC1 LRRC40 LRRC41 LRRC47 LRRC59 LRRFIP2 LRWD1 LSM1 LSM12 LSM14A LSM2 LSM3 LSM4 LSR LTA4H LTF LTV1 LUC7L LUC7L2 LUC7L3 LUZP1 LYAR LYN LYPLA1 LYZ LZTS2 MACF1 MACO1 MACROH2A1 MAD2L1 MAK16 MAP1B MAP1S MAP2 MAP4 MAP4K4 MAP7 MAP7D1 MAP7D2 MAP7D3 MAPRE1 MARCKS MARCKSL1 MARK2 MARK3 MAT2A MAT2B MATR3 MBD3 MCAT MCCC2 MCM2 MCM3 MCM4 MCM5 MCM6 MCM7 MCMBP MCTS1 MDC1 MDH1 MDH2 MDN1 ME2 MEA1 MED1 MED24 MED4 MET METTL13 MFGE8 MIB1 MID1 MIF MIOS MKI67 MKLN1 MLF2 MMUT MOB4 MON2 MORC2 MOV10 MOXD1 MPDZ MPI MPP7 MPRIP MPST MRE11 MRM3 MRPL11 MRPL13 MRPL14 MRPL15 MRPL17 MRPL20 MRPL21 MRPL23 MRPL38 MRPL39 MRPL4 MRPL41 MRPL43 MRPL44 MRPL46 MRPL47 MRPL50 MRPS12 MRPS14 MRPS16 MRPS18B MRPS2 MRPS22 MRPS23 MRPS27 MRPS28 MRPS31 MRPS34 MRPS35 MRPS7 MRTO4 MSH2 MSH6 MSI1 MSN MT-CO2 MTDH MTHFD1 MTHFD1L MTMR1 MTPAP MTPN MTREX MUC5B MYBBP1A MYCBP MYEF2 MYG1 MYH10 MYH14 MYH9 MYL6 MYL6B MYLK MYO18A MYO1B MYO1C MYO1D MYO1E MYO5A MYO5B MYO5C MYO6 NAA15 NACA NAF1 NAP1L1 NAPA NARS1 NASP NAT10 NBR1 NCAPD2 NCAPD3 NCAPG NCAPG2 NCAPH NCBP1 NCCRP1 NCDN NCKAP1 NCLN NCOA4 NDFIP1 NDFIP2 NDUFA2 NDUFA9 NDUFB9 NDUFS1 NDUFS3 NDUFS6 NEDD4 NEDD4L NEFL NEK9 NEURL4 NEXN NF2 NFKBIL1 NFXL1 NGDN NHP2 NIFK NIP7 NIPSNAP1 NIPSNAP2 NISCH NKAP NKRF NME4 NMNAT1 NMT1 NOB1 NOC2L NOC3L NOC4L NOL10 NOL11 NOL6 NOL7 NOL8 NOL9 NOLC1 NOM1 NONO NOP10 NOP14 NOP16 NOP2 NOP53 NOP56 NOP58 NOTCH1 NOTCH2 NPEPPS NPLOC4 NPM1 NPM3 NR3C1 NSA2 NSD2 NSF NSFL1C NSUN2 NTMT1 NUCLEOLIN NUDC NUDT19 NUDT21 NUDT5 NUFIP1 NUFIP2 NUMA1 NUP133 NUP155 NUP188 NUP205 NUP210 NUP35 NUP42 NUP43 NUP62 NUP88 NUP93 NUS1 NUSAP1 NUTF2 NVL NXF1 OAT OBSL1 OCIAD2 OFD1 OGA OGT OLA1 ORC3 ORC5 OSBPL8 OTUB1 OTUD4 P4HA1 P4HB PA2G4 PABPC4 PABPN1 PACSIN2 PACSIN3 PAF1 PAFAH1B2 PAFAH1B3 PAICS PAK1IP1 PAK4 PALLD PALM PALM2AKAP2 PALS1 PARD3 PARK7 PARP1 PAWR PBDC1 PBRM1 PCBP1 PCBP2 PCDH7 PCID2 PCM1 PCMT1 PCNA PCNT PDAP1 PDCD10 PDCD11 PDCD2 PDCD2L PDCD5 PDCD6 PDCD6IP PDE12 PDHA1 PDHB PDIA3 PDIA4 PDIA6 PDLIM1 PDLIM5 PDLIM7 PDS5A PDS5B PEAK1 PEBP1 PEG10 PELP1 PEPD PES1 PFAS PFDN1 PFDN2 PFKL PFKM PFKP PFN1 PFN2 PGAM5 PGD PGK1 PGLS PGRMC1 PGRMC2 PHB1 PHB2 PHF3 PHF5A PHF6 PHF8 PHGDH PHLDB2 PI4K2A PI4KA PIBF1 PIGR PIK3R1 PIK3R2 PIK3R3 PIN1 PIP PIP4K2A PIP4K2B PIP4K2C PIP4P1 PIP5K1A PKM PKN1 PKN2 PKP1 PKP2 PKP4 PLCB4 PLCD3 PLD1 PLD3 PLEC PLEKHA7 PLEKHG3 PLEKHG4 PLK1 PLOD1 PLS1 PLS3 PMPCA PNN PNO1 PNP PNPT1 POF1B POLD1 POLD2 POLDIP3 POLR1A POLR1B POLR1C POLR1D POLR1E POLR1F POLR1G POLR2A POLR2B POLR2C POLR2E POLRMT POP1 POP7 POTEJ PPA1 PPAT PPFIA1 PPFIBP1 PPIA PPIB PPIF PPIH PPM1G PPP1CA PPP1CB PPP1CC PPP1R10 PPP1R12A PPP1R12B PPP1R12C PPP1R18 PPP1R9A PPP1R9B PPP2R1A PPP2R1B PPP2R2A PPP2R5C PPP2R5D PPP2R5E PPP4C PPP5C PPP6C PQBP1 PRC1 PRDX1 PRDX2 PRDX3 PRDX4 PRDX6 PRIM2 PRKAR1A PRKAR2A PRKAR2B PRKCH PRKCSH PRKDC PRKRA PRMT1 PRMT5 PRP4K PRPF19 PRPF3 PRPF31 PRPF4 PRPF40A PRPF6 PRPF8 PRPSAP2 PRR11 PRR4 PRRC2A PRRC2B PRRC2C PSAT1 PSMA1 PSMA2 PSMA3 PSMA4 PSMA5 PSMA6 PSMB1 PSMB2 PSMB3 PSMB4 PSMB5 PSMB6 PSMB7 PSMC1 PSMC2 PSMC3 PSMC4 PSMC5 PSMC6 PSMD1 PSMD10 PSMD11 PSMD12 PSMD13 PSMD14 PSMD2 PSMD3 PSMD4 PSMD6 PSMD7 PSMD8 PSME3 PSMG1 PSPC1 PSRC1 PTBP1 PTCD3 PTDSS1 PTGES3 PTMA PTPN11 PTPN13 PTPRF PTPRG PTRH2 PUF60 PUM1 PUM3 PURA PURB PWP1 PWP2 PYGB QKI RAB10 RAB11FIP1 RAB13 RAB18 RAB21 RAB35 RAB7A RAB8A RAC1 RACGAP1 RACK1 RAD50 RAE1 RAI14 RALA RALY RAN RANBP1 RANBP2 RANBP9 RANGAP1 RAP1A RAP1B RAP2A RAP2B RAP2C RARS1 RASA3 RASAL2 RAVER1 RBBP4 RBCK1 RBM10 RBM12 RBM14 RBM15 RBM17 RBM19 RBM25 RBM27 RBM28 RBM3 RBM34 RBM39 RBM42 RBM45 RBM5 RBM6 RBX1 RCC1 RCC2 RCL1 RCN1 RCN2 RCOR1 RDX RECQL REPS1 REXO4 RFC1 RFC2 RFC3 RFC4 RFC5 RFLNA RFLNB RFTN1 RGS19 RHOB RIF1 RIOX1 RIOX2 RMP64 RNASEH2C RNF11 RNF114 RNF149 RNF2 RNF31 RNH1 RNMT RNPC3 RNPS1 RO60 RP2 RP9 RPA1 RPA2 RPA3 RPAP3 RPL10A RPL11 RPL12 RPL13 RPL13A RPL14 RPL15 RPL17 RPL18 RPL18A RPL19 RPL21 RPL22 RPL23 RPL23A RPL24 RPL26 RPL26L1 RPL27 RPL27A RPL28 RPL29 RPL3 RPL30 RPL31 RPL32 RPL34 RPL35 RPL35A RPL36 RPL36A RPL36AL RPL37 RPL37A RPL38 RPL3L RPL4 RPL5 RPL6 RPL7 RPL7A RPL8 RPL9 RPLP1 RPLP2 RPN1 RPN2 RPP14 RPP25L RPP40 RPRD1B RPS10 RPS11 RPS12 RPS13 RPS14 RPS15 RPS15A RPS16 RPS18 RPS19 RPS19BP1 RPS2 RPS20 RPS21 RPS23 RPS24 RPS25 RPS27 RPS27A RPS27L RPS28 RPS29 RPS3 RPS3A RPS4X RPS5 RPS6 RPS7 RPS8 RPS9 RPUSD3 RRBP1 RRM1 RRP1 RRP12 RRP15 RRP1B RRP7A RRP8 RRP9 RRS1 RSBN1 RSBN1L RSL1D1 RSPRY1 RSRC2 RTCB RTRAF RUVBL1 RUVBL2 S100A10 S100A11 S100A8 S100A9 SACK1D SACS SAE1 SAMD1 SAMD4B SAR1A SARNP SART1 SART3 SBDS SBF1 SBSN SCAF11 SCAF8 SCAMP3 SCAPER SCFD1 SCIN SCP2 SCRIB SDCBP SDF2L1 SDHA SDHB SEC13 SEC16A SEC22B SEC23B SEC23IP SEC24C SEC31A SEC61B SEC61G SEC63 SEH1L SENP3 SERBP1 SERPINB12 SERPINH1 SET SETX SF1 SF3A1 SF3A3 SF3B1 SF3B2 SF3B3 SF3B5 SF3B6 SFN SFPQ SFXN1 SFXN2 SFXN4 SGPL1 SGTA SH3BGRL3 SH3BP4 SH3GL1 SH3GLB1 SHKBP1 SHMT2 SIPA1 SIPA1L1 SIPA1L3 SKIC2 SKIC3 SKP1 SLC12A2 SLC1A5 SLC25A1 SLC25A11 SLC25A12 SLC25A13 SLC25A3 SLC25A4 SLC25A5 SLC25A6 SLC2A1 SLC30A7 SLC39A7 SLC3A2 SLC4A7 SLC7A1 SLIRP SLIT2 SLPI SLTM SLX9 SMARCA5 SMARCAD1 SMARCB1 SMARCC1 SMARCC2 SMC1A SMC2 SMC3 SMC4 SMCHD1 SMNDC1 SMPD4 SMPDL3B SMR3B SMU1 SNAP23 SND1 SNRNP200 SNRNP70 SNRPA1 SNRPB2 SNRPC SNRPD1 SNRPD2 SNRPD3 SNRPE SNRPF SNRPG SNTB2 SNU13 SNW1 SNX1 SNX2 SNX27 SNX3 SNX5 SNX6 SNX9 SON SPART SPATA2 SPATS2 SPATS2L SPECC1 SPECC1L SPEN SPINT2 SPOP SPOUT1 SPRY2 SPTAN1 SPTB SPTBN1 SPTBN2 SPTLC1 SQSTM1 SRBD1 SRC SRGAP1 SRGAP2 SRM SRP14 SRP54 SRP68 SRP72 SRP9 SRPK1 SRPK2 SRPRA SRPRB SRRM1 SRRM2 SRRT SRSF1 SRSF2 SRSF3 SRSF4 SRSF5 SRSF6 SRSF7 SRSF8 SRSF9 SSB SSBP1 SSH1 SSH2 SSR4 SSRP1 SSX2IP STAM2 STAT1 STAU1 STAU2 STIP1 STK26 STMN1 STMN2 STOML2 STRAP STRBP STRN3 STT3A STUB1 STX10 STX12 STX7 STXBP3 STXBP4 SUB1 SUCLA2 SUCLG1 SUGP2 SUGT1 SUMO1 SUPT16H SUPT4H1 SUPT5H SUPT6H SUPV3L1 SURF4 SURF6 SVIL SYAP1 SYNE1 SYNE2 SYT11 TAB1 TADA2B TAF15 TAF9 TAGLN2 TALDO1 TAOK1 TAOK2 TARDBP TARS1 TBC1D10B TBC1D15 TBCA TBCB TBL2 TBL3 TCERG1 TCOF1 TCP1 TDRD3 TECR TES TEX10 TFAM TFB2M TFCP2 TFRC TGM3 THOC1 THOC2 THOC3 THOC6 THRAP3 TIMM13 TIMM44 TIMM50 TIMM8B TJP1 TJP2 TKT TLN1 TMA16 TMED10 TMED4 TMEM131 TMEM161A TMEM201 TMEM263 TMEM33 TMEM59 TMOD1 TMOD2 TMOD3 TMPO TMT1A TMX1 TNFRSF10B TOE1 TOLLIP TOM1 TOM1L2 TOMM22 TOMM34 TOP1 TOP2A TOP2B TOP3B TOPBP1 TP53 TPBG TPD52L2 TPI1 TPM3 TPM4 TPP2 TPR TPRN TPT1 TRA2A TRAF2 TRAP1 TRIM13 TRIM21 TRIM25 TRIM28 TRIM32 TRIM41 TRIM56 TRIOBP TRIP12 TRIP13 TRIP4 TRIP6 TRMT10C TRMT112 TRMT1L TRMT2A TRMT6 TRMT61A TROAP TRRAP TSG101 TSLIG3A TSLIG3B TSPYL1 TSR1 TTC1 TTC3 TTC7B TTF2 TTLL13 TUBA1C TUBB TUBB2A TUBB6 TUBGCP2 TUBGCP4 TUFM TWF1 TWF2 TWNK TXLNA TXN TXNDC17 TXNDC5 TXNL1 TXNRD1 TYK2 U2AF1 U2AF2 U2SURP UACA UBA1 UBA2 UBAP2L UBE2M UBE2V2 UBL4A UBR4 UBR5 UCHL1 UCHL3 UCHL5 UFC1 UFD1 UFL1 UGCG UGDH UGP2 ULBP3 UMPS UNC45A UPF1 UPF3B UQCRC1 UQCRC2 URB1 URB2 URI1 USO1 USP10 USP14 USP36 USP39 USP5 USP6NL USP7 USP8 UTP15 UTP18 UTP20 UTP4 UTRN VAMP3 VAMP7 VANGL1 VAPB VARS1 VAT1 VCL VCP VDAC1 VDAC2 VDAC3 VIM VIRMA VPS26A VPS35 VPS45 VTA1 WARS1 WASHC4 WBP11 WDR1 WDR18 WDR20 WDR24 WDR3 WDR33 WDR36 WDR43 WDR48 WDR5 WDR59 WDR6 WDR77 WDR82 WRAP53 WRNIP1 WTAP WWP2 XPNPEP1 XPO1 XPO5 XPOT XRCC1 XRCC5 XRCC6 XRN2 YARS1 YBX1 YBX3 YES1 YME1L1 YTHDC2 YTHDF2 YWHAB YWHAE YWHAG YWHAH YWHAQ YWHAZ ZC3H13 ZC3H15 ZC3H4 ZC3H7A ZC3H7B ZC3HAV1 ZCCHC3 ZCCHC8 ZDHHC12 ZDHHC20 ZFR ZFTRAF1 ZNF106 ZNF326 ZNF346 ZNF512 ZNF512B ZNF598 ZNF622 ZNF638 ZNF768 ZRANB2 ZW10 ZYX
